Paper: PMC7569239
Gene lists read by software from the paper's tables and supplementary files (Rummagene). Names were converted to human gene symbols, whatever the organism studied; row order is not kept.

Column: main.nxml--Gene_1
Caption: Candidate gene fusions involving recurrent partners were validated by RT-PCR followed by Sanger sequencing (**Table 1**)  Potential oncogenic fusions involving recurrent partners in CT regionsPositionVSTM2ASEPT14VOPP1ABCA13CPMMDM2
Genes (6): BLVRA, CPA6, CPM, EGFR, LEMD3, VOPP1

Column: main.nxml--Unnamed_5
Genes (6): ABCA13, CPM, MDM2, SEPTIN14, VOPP1, VSTM2A

Column: mmc2.xlsx-30_gene_fusions-Gene_1
Caption: which were designed within the margins of the paired-end read sequences detected by RNA-seq (**Supplementary file 2**)  Supplementary file 2List of the 120 gene fusions identified within CT regions in 52 IDH-wild-type GBM. RNA-seq was performed in 52 GBM detecting 120 gene fusions within CT regions. Thirty gene fusions involving at least one partner with oncogenic properties were identified in 22 IDH-wild-type GBM with CT. List of primers used for validation by RT-PCR followed by Sanger sequencing. Chr: chromosome
Genes (25): ADGRL3, ALAD, BCAP29, BLVRA, BRIP1, CAND1, CDK14, CMSS1, CPA6, CPM, EGFR, ERMP1, LEMD3, MARCHF9, MYH10, NDUFB6, PPM1H, SAFB, SCFD2, SEC61G, SETD1A, SND1, TSFM, TUT4, VOPP1

Column: mmc2.xlsx-30_gene_fusions-Gene_2
Genes (24): ABCA13, ANGPTL2, CD19, CPM, CSMD2, CTDSP2, EXOC4, FAF1, GRM3, HMGA2, IGFL2, IL26, KDM4C, MDM2, MET, NEK11, NMU, PDGFRA, PLAA, PPM1H, TEX2, VOPP1, VSTM2A, ZNF107
